Gene lists read by software from the paper's tables and supplementary files (Rummagene). Names were converted to human gene symbols, whatever the organism studied; row order is not kept.

Genes (5): CDC42BPA, L1CAM, TFPI, TGFBI, TNC
Column: v1.xml-Table_1-Symbol

Paper: PMC3635082
